Paper: PMC10525875
Gene lists read by software from the paper's tables and supplementary files (Rummagene). Names were converted to human gene symbols, whatever the organism studied; row order is not kept.

Column: biomedicines-11-02363.nxml--Name
Genes (5): ACTB, ALPL, BGLAP, GAPDH, SPP1
